Gene lists read by software from the paper's tables and supplementary files (Rummagene). Names were converted to human gene symbols, whatever the organism studied; row order is not kept.

Genes (8): ANG, CAMTA1, CTBP2, KNTC1, MRPL10, SERINC4, TENM4, ZBTB5
Column: 401_2020_2218_MOESM2_ESM.xlsx-MH_Guide_filtered-GENE_SYMBOL
Caption: Supplementary Table 2 Summary of filtered DNA sequencing results containing variants of uncertain significance

Paper: PMC7666289
